Paper: PMC5435759
Gene lists read by software from the paper's tables and supplementary files (Rummagene). Names were converted to human gene symbols, whatever the organism studied; row order is not kept.

Column: fimmu-08-00531.nxml--Analyte
Caption: diagnosis (4.2 ± 0.8 months after the diagnosis) or group 2: later after diagnosis (7**6**)  Cytokine profile of multiple sclerosis serum and cerebrospinal fluid (CSF) collected at different time points after the diagnosisControl (n = 20)IL-1aIL-1bIL-2RAIL-1RAIL-2IL-3IL-4IL-5IL-6IL-7IL-8IL-9IL-10IL-12(p40)IL-12(p70)IL-13IL-15IL-16IL-17IL-18CCL2CCL3CCL4CCL5CCL7CCL11CCL27CXCL1CXCL9CXCL10CXCL12FGFG-CSFGM-CSFHGFIFNαIFNγLIFM-CSFMIFNGF-bPDGF-bbSCFSCGF-bTNFβTRAILTNFαVEGF
Genes (29): IL7, IL15, IL17A, HGF, CCL4, IL9, CCL27, CCL11, CXCL9, MIF, CXCL10, CXCL1, IL13, CCL2, CCL3, CCL7, IL3, CCL5, IL2, IL4, IL6, LIF, CXCL12, IL5, KITLG, TNFSF10, VEGFA, IL18, IL10

Column: fimmu-08-00531.nxml--Cytokine_pg_ml
Genes (13): IL9, CXCL1, MIF, IL7, IL2, IL10, IL6, KITLG, CCL7, CXCL10, CCL27, CCL5, TNFSF10
